Paper: PMC12375815
Gene lists read by software from the paper's tables and supplementary files (Rummagene). Names were converted to human gene symbols, whatever the organism studied; row order is not kept.

Column: JCTH-13-682.nxml-Table_1-Gene
Genes (25): ESRRA, NR2E3, NR2C2, NR4A3, ESRRG, NR0B1, NR1D2, NR2F2, NR1D1, NR4A2, ESRRB, NR6A1, NR0B2, RORB, HNF4G, RORC, NR2F1, NR2E1, RORA, NR2C1, HNF4A, NR5A1, NR2F6, NR4A1, NR5A2
